Source: Rummagene, which extracts columns of genes from supplementary tables. Genes are given as human symbols even where the study used another organism, and not in the table's order.

Genes (959): AANAT, AAR2, ABCA12, ACACB, ACOT6, ACSBG1, ACSL6, ACTA2, ACTB, ACTC1, ACTG1, ACTN4, ADAMTS1, ADCY5, ADCY7, ADCY8, ADD2, ADGRE3, ADIPOR1, ADORA1, ADRA2A, ADRB1, ADRB2, AFDN, AFP, AGT, AGTR1, AGTR2, AIM2, AKAP6, AKR1B1, AKT1, ALB, ALDH1A3, ALMS1, ALOXE3, ANGPT4, ANKRD27, ANKRD6, AOAH, AP1AR, AP2A2, AP4M1, AP5S1, APAF1, APBA1, APEX1, APLN, APOC2, APOC3, APOE, APPL2, ARF1, ARF6, ARHGAP35, ARHGEF1, ARHGEF11, ARID1A, ARID2, ARNT, ARRB2, ASAP1, ASH1L, ASPSCR1, ATM, ATP11C, ATP6V0A2, ATP6V1G3, ATP7A, AUTS2, AVPR1A, AXIN1, AXIN2, B2M, B3GLCT, BABAM1, BAD, BAG5, BAG6, BAP1, BCHE, BCL10, BCL11A, BCL3, BCL6, BFSP1, BIN1, BIRC5, BLOC1S3, BMF, BMPR1A, BNIP3L, BRK1, BRPF3, BRSK2, BST2, C1QTNF12, C1QTNF2, C3, CACNB2, CACNG5, CACNG8, CADPS, CALCR, CALM1, CALR, CAMKMT, CAND1, CAPN10, CAPN3, CARTPT, CASP2, CAV1, CCDC71L, CCL24, CCL3, CCL7, CCL8, CCN2, CCND3, CCNY, CCP110, CCR5, CCR6, CD2, CD300A, CD3E, CD46, CD55, CD59, CD74, CD83, CDC42SE1, CDC45, CDH1, CDK16, CDK5RAP2, CEACAM1, CELSR1, CELSR2, CENPU, CEP152, CEP43, CFAP206, CFAP61, CFC1B, CHAF1B, CHI3L1, CHIA, CHID1, CHMP5, CHN1, CHRNG, CHUK, CIROZ, CISH, CLASP1, CLASP2, CLDN1, CLDN18, CLIC1, CLIC2, CLK4, CLN3, CLU, CNGA3, CNN3, CNOT7, CNR1, COBL, COL20A1, COL5A1, COMMD1, COQ4, COQ8A, COQ8B, CORO1B, COX19, COXFA4, CPB2, CPEB4, CPS1, CR2, CREBBP, CREBL2, CRH, CRKL, CRYGB, CSF2, CSHL1, CSPG4, CSTA, CSTF2T, CTNNA2, CTNNB1, CTNNBIP1, CTNS, CTSS, CX3CR1, CXCL10, CXCR4, CYBA, CYBB, CYFIP1, CYP26B1, DAPK3, DAZL, DCHS1, DCP2, DCST1, DCTN1, DDHD2, DDIT3, DDR2, DEFA6, DEFB110, DEPTOR, DES, DGKQ, DHFR2, DHRS13, DICER1, DLG5, DNA2, DNAAF19, DNAJA1, DNAJC15, DNM2, DNTT, DOCK2, DOCK5, DPF2, DPH7, DRD1, DRD2, DRD3, DSG1, DST, DUSP10, DUSP14, DVL1, DVL3, DZIP1, E2F1, E2F8, EDA, EDN3, EDNRA, EDNRB, EED, EFHC1, EFNA1, EGF, EHD3, EIF3E, EIF4A3, EIF4EBP1, ELF5, EMB, EMC6, EMP2, EPHA1, EPHA2, EPHA4, EPHB1, EPHB2, EPHX2, EPRS1, EPS8, ERAP1, ERBB2, ERBB3, ERCC1, ERLIN2, ERP29, ERRFI1, ESCO2, ESRRG, ETHE1, ETNK1, EXOSC5, EXTL3, EYA4, EZH2, EZR, F2R, F2RL1, FABP1, FADD, FAM89B, FANCA, FANCD2, FANCG, FAP, FBLN1, FBXL7, FBXO2, FBXO41, FBXW7, FCGR3B, FDXR, FERMT2, FES, FEZF2, FFAR1, FFAR3, FGA, FGD2, FGF1, FGF13, FGF2, FGF5, FGF6, FGFR2, FGG, FGR, FHOD1, FITM2, FKBP1B, FKBP4, FLRT3, FLT3LG, FMN2, FOSL1, FOXA2, FOXF1, FOXI1, FOXJ1, FOXL1, FOXM1, FOXN4, FPR1, FRMD4A, FRZB, FSD1, FTO, FURIN, FUT5, FXYD5, FZD5, FZD6, FZR1, G6PC1, GABPB1, GABRB2, GAD2, GADD45GIP1, GAS1, GAS6, GATA2, GBP5, GCGR, GDA, GDF2, GDNF, GEM, GGNBP2, GGT7, GHRL, GIGYF2, GLI1, GLP1R, GMNN, GOLGA8O, GPAM, GPI, GPR171, GPR68, GPRC5A, GPS1, GPSM1, GRB2, GRIN1, GRIN2C, GRIN3A, GRIP1, GRM7, GSDME, GSK3A, GSK3B, GSTP1, GTF2F1, GXYLT1, H2BC21, H3C6, H4C11, H4C15, HAMP, HAVCR2, HCLS1, HDAC2, HES1, HES5, HEY1, HIF1A, HIKESHI, HIP1R, HLX, HMGB1, HMGB2, HOMER1, HOXA3, HOXD9, HSD3B2, HSF5, HSP90AA1, HSP90AB1, HSPA5, HSPB1, HTR1D, HTR2A, HTR3D, HTT, HYAL1, HYAL3, ICAM1, ID1, IFNA14, IFNA5, IFNB1, IGF1, IGFBP3, IGFBP5, IGSF11, IGSF22, IKBKB, IL10, IL12A, IL15, IL21, IL34, IL6, ILK, IMPDH2, INSR, INTS14, IP6K2, IRAK1, IRAK3, IRS1, IRS2, ISG20, ITGA4, ITGA5, ITGA6, ITGB1, ITGB4, ITPR3, JAGN1, JPH4, KANK3, KAT2B, KAT7, KCNG1, KCNG3, KCNQ1, KDR, KHSRP, KIF15, KIF5A, KIT, KITLG, KLF4, KLK1, KLK5, KPNA7, KRT16, KRT31, KRT8, KRTAP6-3, KYAT1, L1CAM, LAMB2, LAMP1, LANCL2, LARGE1, LCE2C, LEMD2, LEP, LETM1, LGALS3, LGALS9, LGMN, LIF, LIM2, LMAN1, LOX, LPCAT2, LRFN4, LRG1, LRP1, LRP2, LTO1, MAFF, MAG, MALT1, MAP1B, MAP2K7, MAP3K1, MAP3K13, MAP4K3, MAP4K5, MAPK1, MAPK8, MAPK8IP3, MAPK9, MAPT, MAVS, MBD3L2, MCM6, MCTP1, MECP2, MED1, MEIOB, METTL3, MFNG, MGAM, MICALL2, MILR1, MITD1, MKS1, MLC1, MLH1, MME, MMP7, MPC1, MRE11, MRM2, MSH4, MSH5, MSX2, MT-ATP6, MTAP, MUC19, MX2, MYB, MYH3, MYH9, MYL2, MYLK2, MYO18A, MYO3A, MYOC, MYSM1, NACC1, NALCN, NALF2, NANOG, NAP1L1, NCAPG2, NCBP2, NCBP3, NCK1, NCOA6, NCOR2, NDFIP1, NDUFA13, NDUFB11, NEDD1, NETO2, NEUROG1, NF1, NFATC1, NFE2L1, NFE2L2, NFIB, NFKBIZ, NGEF, NIBAN2, NIPBL, NKX2-2, NKX3-1, NLGN1, NLGN2, NLRC3, NLRP12, NLRP6, NME1, NME2, NMRK2, NOB1, NOS1, NOTCH1, NOX1, NPM1, NPPA, NPPC, NPY, NPY5R, NR1H2, NR1H4, NR2F2, NR3C1, NR4A2, NRG1, NRP1, NSD2, NT5C3B, NT5E, NTRK1, NTRK3, NUB1, NUDT12, NUDT16, NUP133, NUP62, NUP85, OASL, OLAH, OPHN1, OPLAH, OR13F1, OR4D6, OR52A1, OR5M3, OR6C74, ORM2, OSBPL8, OSR2, OSTM1, OXSM, P2RX2, P2RX3, P2RY12, PAK1, PANX1, PARS2, PCCB, PCDHB16, PCK2, PDE8A, PDGFD, PDK2, PDK3, PDPK1, PDZD11, PEAR1, PEF1, PES1, PFDN1, PGK1, PGK2, PGM2, PHLDB2, PHLPP1, PHPT1, PIAS1, PIDD1, PIGC, PIH1D1, PIK3C2A, PIK3R1, PIKFYVE, PIM1, PIM3, PIP4K2C, PIRT, PKN1, PKN3, PKP2, PLA2G2E, PLAGL1, PLCD4, PLCG1, PLCG2, PLCL2, PLEC, PLK1, PLXND1, PML, PMP22, PNKD, POLDIP3, POLR2A, POLR2I, POLR3H, POU4F2, PPARA, PPAT, PPIB, PPM1A, PPM1L, PPP3CB, PPP6R3, PRDX1, PRDX2, PRDX5, PREX1, PREX2, PRICKLE1, PRKAB2, PRKAG2, PRKAR1A, PRKCD, PRKCI, PRKG1, PRKN, PRMT7, PRMT9, PRORP, PRR5, PSMA2, PSMA6, PSMC5, PSMC6, PSMD1, PSMD5, PSME1, PSMF1, PTAFR, PTGER4, PTK2, PTK2B, PTPN1, PTPN11, PVR, PYCARD, PYCR1, RAB11A, RAB13, RAB38, RAB3GAP1, RAB40B, RAB5A, RAC2, RAD21, RAG2, RAN, RANBP1, RAP1A, RAP1GAP, RARA, RAX, RBFOX2, RBM26, RBM4, RBP4, RBPJ, RDH10, RDH11, RECK, REEP6, RELA, RETREG1, RFC5, RFPL1, RGN, RHOD, RHOT1, RINT1, RIOK3, RIPK1, RIPK2, RNF157, RNF6, ROCK2, ROPN1L, ROR2, RORA, RPA4, RPL11, RPL27A, RPS15A, RPS3, RPS6KA5, RPS6KB2, RREB1, RSAD2, RTKN, RXFP2, S100A1, S100A7, SALL1, SARM1, SASH1, SAXO1, SCARB2, SDC4, SEC16B, SELENOS, SEMA3D, SEMA4A, SEMA6D, SERPINB4, SESN2, SETD2, SFN, SFTPD, SGK3, SH3GLB1, SHANK3, SHH, SHOC2, SIN3A, SIRT4, SKI, SLC12A2, SLC15A2, SLC17A6, SLC17A7, SLC23A2, SLC25A38, SLC2A14, SLC30A8, SLC41A1, SLC43A1, SLC4A5, SLC7A6, SLC8A3, SLC9B2, SLIT2, SLITRK4, SLX4, SMAD3, SMARCA4, SMARCB1, SMO, SMOC2, SNAP25, SNTA1, SNX13, SNX19, SNX6, SNX9, SOD1, SOX14, SP1, SP100, SPAM1, SPARC, SPDL1, SPHK2, SPINK13, SPOCK2, SREBF1, SRPK1, SRPRA, SRSF1, SRSF2, SSTR2, SSX2IP, ST3GAL1, STAT3, STC1, STN1, STRA8, STX18, STX1A, STX7, STXBP1, SUFU, SUSD4, SYCP3, SYK, SYN3, SYT15, SYT4, SZT2, TACSTD2, TAF4, TAF6, TAF9, TAMALIN, TBL1X, TBX21, TBX6, TCF21, TCP10L, TCTN1, TERF2IP, TFB2M, TFDP1, TFEB, TFF3, TGFA, TGFB1, TGFB3, TGFBR1, TGFBR2, THRSP, THY1, TIAM2, TICAM2, TIMM50, TIMP1, TLR10, TLR3, TMBIM6, TMEM150A, TMEM259, TMEM38B, TMEM8B, TMOD3, TNFAIP3, TNFRSF10A, TNFRSF13C, TNFSF11, TNP1, TNRC6A, TOP1, TOP2B, TRAF3IP2, TRAK1, TREM2, TRIM54, TRIM9, TRMT11, TRMT112, TRPV1, TSC2, TSEN2, TSPAN17, TTPA, TUFM, TWF2, TWIST1, TWSG1, TXN, TXNDC17, UBR3, UBXN2A, UCKL1, UCP2, UNC13D, UQCC3, USO1, USP7, VAX2, VEGFA, VEZF1, VPS33B, VTN, WAC, WAS, WASHC5, WFIKKN2, WNT10B, WNT16, WNT2B, WNT3, WNT7A, WNT9B, XBP1, XRCC5, XRN2, YTHDC1, YWHAG, ZBTB16, ZBTB20, ZBTB7B, ZC3H12A, ZDHHC9, ZFP36, ZMYND11, ZNF207, ZNF296, ZNF653, ZNF784, ZRANB3
Column: bt-30-1-98-supple2.xlsx-GO_BP-Unnamed_130

Genes (937): ABCA12, ABCC1, ABHD10, ABI3BP, ABL1, ACAA1, ACACA, ACACB, ACADVL, ACD, ACOX1, ACP3, ACTA1, ACTG1, ADAM17, ADCY4, ADCY5, ADCYAP1, ADGRL3, ADGRV1, ADIPOR1, ADIPOR2, ADORA2B, ADRA2A, AFDN, AGER, AGTR2, AIP, AKAP13, AKR7A3, AKT1, ALDH18A1, ALDH1A3, ALDH3A2, ALMS1, ALOX12, ALOX5AP, AMBP, ANAPC16, ANGPT2, ANXA1, ANXA3, AP2A2, AP2M1, APBA2, APLNR, APOC3, APOE, APOH, AR, ARFGAP3, ARHGAP28, ARHGAP35, ARHGAP4, ARHGAP42, ARHGEF15, ARHGEF2, ARID1A, ARID3A, ARPP19, ASAP1, ASIC1, ASPM, ATAD1, ATG2A, ATG5, ATM, ATP13A2, ATP2A1, ATP2B1, ATP5IF1, ATP5MC2, ATP6V0D1, ATP6V0E1, ATP6V0E2, ATP6V1D, ATR, AVPR1A, AZGP1, B2M, B4GALT2, BACE1, BAG4, BAIAP2L1, BANK1, BATF2, BCL2, BCL6, BDNF, BHLHA15, BIRC2, BLOC1S1, BMAL1, BMP2, BMP7, BMPR1B, BNIP3, BOD1, BOK, BPTF, BRCA2, BRD7, BRINP3, BSG, BTG2, BTNL9, C15orf62, C1QBP, C1QTNF2, C1QTNF3, C4A, C5AR1, C5AR2, C7, CACNA1C, CACNB3, CACNG4, CACNG7, CADM3, CALCR, CALM1, CAMK1, CAMK2D, CAMSAP1, CAPN2, CAPZA3, CARMIL1, CASP2, CATSPER4, CBLIF, CCDC22, CCK, CCL11, CCL19, CCL3L1, CCL8, CCN2, CCN3, CCNB1, CCR4, CCR6, CCR7, CD28, CD300LF, CD34, CD36, CD4, CD55, CD74, CD81, CD83, CDC25B, CDC25C, CDC42, CDC42SE2, CDC50B, CDK1, CDK5R1, CDK5RAP3, CEACAM1, CELA1, CER1, CFAP54, CGN, CHEK1, CHIA, CHMP4C, CHRM4, CHRNB2, CLDN4, CLEC7A, CLIC4, CLN5, CLTRN, CLU, CNGA4, CNOT1, CNOT4, CNOT9, CNR1, CNR2, CNTROB, COL4A4, COL5A2, COX6A1, CPN1, CR1, CREB1, CRHBP, CRK, CRY1, CRYGD, CSK, CSTB, CTBP1, CTCFL, CTNNB1, CTNNBIP1, CTPS1, CTSG, CTSW, CTTN, CUBN, CUX2, CXADR, CYCS, CYLC1, CYP1A1, CYP2S1, DAB2IP, DAG1, DAGLB, DBI, DDAH1, DDX21, DDX3X, DEFB112, DEFB114, DEFB4A, DFFA, DHRS4, DHX36, DHX38, DIAPH1, DIS3L2, DKC1, DKK1, DLG1, DLG5, DMRT1, DNAAF4, DNAJC8, DNMT3B, DOCK9, DRD2, DRD3, DSC1, DSP, DTX3L, DUSP18, DYM, DYSF, DZIP1, E2F8, ECM1, ECT2, EDNRB, EFCAB7, EFNA1, EFNB2, EGFR, EGR1, EHD2, EIF4EBP2, ELAC2, ELANE, ELOVL5, EMX1, ENSA, EOGT, EOMES, EPGN, EPHA3, EPHA5, EPHB2, EPHB3, EPO, ERBB3, ERCC1, ERRFI1, ESF1, ETV5, EVL, EXOC1, F2, F2RL1, FABP3, FABP4, FABP7, FADS1, FANCC, FANCD2, FAP, FAT3, FBL, FBXL14, FBXL6, FBXO7, FBXW11, FBXW5, FCN1, FER, FERRY3, FGB, FGF10, FGF2, FGF23, FGF3, FGF6, FGF8, FGFR1, FGFRL1, FIP1L1, FKBP1B, FLOT2, FLT1, FLVCR1, FMR1, FOLR1, FOXE3, FOXJ1, FOXL2, FOXN3, FOXO1, FREM1, FRZB, FSTL4, FUNDC1, FURIN, FUT8, FXN, FXYD1, FZD1, FZD3, FZD5, FZD9, G6PD, GABPB2, GABRB3, GABRR3, GAL, GALE, GAP43, GAS6, GATA3, GCK, GCKR, GGA1, GHSR, GJD4, GLE1, GLI2, GLMN, GLRX, GNL3L, GNMT, GOLGA7, GORAB, GPC1, GPER1, GPHB5, GPI, GPR18, GPR52, GPR65, GPR88, GPRC5B, GREM1, GRHL2, GRIN2B, GRIN2D, GRIN3B, GRIP1, GRM8, GSK3B, GSN, GSTM2, GSTZ1, GTF2F2, GTF2IRD1, GTSE1, H1-2, H2AX, H3C1, H3C11, H3C14, H4C15, H4C3, HACD2, HAVCR2, HES1, HES6, HGF, HHEX, HIF1A, HK2, HMGB1, HMOX1, HNRNPLL, HOXD10, HPN, HRAS, HS3ST3B1, HS3ST4, HSD11B1, HSD17B12, HSD17B4, HSD17B7, HSF1, HSP90AB1, HTR2A, HTRA2, HYAL2, ICAM1, IFITM5, IFNA16, IFNA2, IFNA6, IFNW1, IFT20, IGF2R, IGFBP4, IHO1, IL12B, IL18, IL18RAP, IL1B, IL23R, IL33, IL36G, IL36R, IL38, IL6, IL7, ILDR1, ILK, IMPACT, ING2, ING4, INSIG1, INTS7, IPO4, IPO5, IQGAP1, IRAK2, IREB2, IRS1, ISG20, ITGA1, ITGA5, ITGB1, ITPR3, IVL, JAG1, JAK2, JMJD6, JMJD8, KANSL1, KCNH2, KCNJ8, KCNV2, KCTD7, KDM6A, KIF26A, KIF5B, KIT, KITLG, KLB, KLF10, KLHL10, KLHL22, KLHL40, KLK2, KPNA1, KRAS, KRT32, KRT73, KRTAP19-2, KYNU, LCE2D, LCMT2, LEP, LGALS9, LHX1, LIG4, LIMS1, LMAN1, LPL, LRP6, LTF, LYN, LYST, LZTS2, MACROH2A2, MAGEA3, MAP3K7, MAP4K1, MAP4K5, MAPK1, MAPK3, MAPK8IP3, MAPK9, MAPKAPK3, MBD2, MBD3, MBOAT2, MCC, MCM7, MED28, MEF2C, MEGF8, MEN1, MFHAS1, MFRP, MGAT1, MID1, MINAR1, MKKS, MLLT11, MMD2, MMP14, MMP19, MMP9, MNDA, MORC2, MRPL33, MRPL49, MSH2, MSH5, MT-ATP8, MTG1, MTHFD1, MTMR8, MTNR1B, MTREX, MUC1, MYDGF, MYH6, MYL11, MYL3, MYO19, NAA35, NAA40, NABP2, NAP1L2, NAV3, NBL1, NBN, NCK1, NCOA1, NCOA6, NCSTN, NDUFA5, NDUFAF1, NDUFAF2, NECAB2, NECTIN1, NEFL, NEK7, NES, NETO1, NF1, NFAM1, NFATC2, NFE2L1, NFE2L2, NGDN, NKX1-1, NKX2-1, NKX2-5, NKX3-2, NKX6-1, NLGN3, NLRC3, NLRC5, NLRP3, NLRP6, NME2, NODAL, NONO, NOS3, NOTCH2, NOX1, NOX4, NPNT, NPPA, NPPB, NPRL3, NR1D1, NR2F1, NRCAM, NRGN, NRL, NSD2, NSMCE3, NSMF, NTNG1, NUP88, NUS1, OGT, OMA1, OPA1, OPHN1, OPRD1, OR1L8, OR2A4, OR4D11, OR5M8, OR6C3, OSM, OSR1, P2RX6, PAK1, PARK7, PARP9, PARVA, PASK, PAX8, PBK, PCBP2, PCGF2, PCK1, PCLAF, PCLO, PCNA, PCSK9, PDCD10, PDE3B, PDE9A, PDGFC, PDK3, PDK4, PEBP1, PER2, PF4, PFDN2, PFN4, PGM1, PGR, PHACTR1, PHGDH, PHIP, PICALM, PICK1, PID1, PIF1, PIGF, PIGX, PIK3CB, PIK3R2, PIK3R6, PIN1, PINX1, PIP5K1C, PITPNC1, PKD1L1, PKD1L2, PKN1, PLA2G10, PLA2G6, PLBD1, PLCB1, PLCE1, PLCG1, PLCG2, PLCH1, PLCL2, PLN, PLXNA1, PNPT1, POLR2J, POMK, POR, POU4F1, POU4F2, PPARD, PPARG, PPFIA3, PPOX, PRDM6, PRDX6, PRKAA1, PRKAR2B, PRKCD, PRKCE, PRNP, PROS1, PRPF31, PSEN1, PSENEN, PSMA3, PSMA7, PSMB11, PSMC1, PSMC6, PSMD1, PSMD2, PSMD7, PSME2, PSME4, PTAFR, PTCD2, PTGS1, PTGS2, PTH, PTK2B, PTPN11, PTPN12, PTPN6, PTPRD, PTPRO, RAB27A, RAB32, RAB34, RAB3GAP1, RAB4A, RAB6A, RAB6C, RAD51, RANBP2, RAP1GDS1, RARA, RASA3, RASAL3, RASGRF1, RAX, RB1, RBM15, RBPMS2, RET, RFLNA, RGN, RHOA, RHOBTB2, RHOQ, RIMS1, RIMS2, RIOK2, RIPK2, RIPOR2, RND2, RNF185, RNF207, RNF31, ROBO1, ROCK1, ROCK2, ROR2, RPA1, RPA2, RPAIN, RPL28, RPS16, RPS3, RPS3A, RPS7, RPSA, RRAGD, RSPO3, RTN4R, RUNX1, RXRA, RYK, S100A10, S100A14, S100A8, S1PR1, SAFB2, SAV1, SCO1, SDCBP, SDHAF2, SELENOT, SEMA5B, SERPINE2, SERPINF1, SET, SFRP1, SFXN4, SH2D1B, SH3PXD2B, SH3RF2, SHANK1, SHH, SIGLEC16, SIRT1, SIX1, SIX4, SKA1, SLAMF6, SLAMF8, SLC12A3, SLC16A3, SLC17A6, SLC22A16, SLC23A1, SLC26A2, SLC35E3, SLC4A10, SLX1B, SMAD3, SMARCB1, SMPD3, SMURF1, SNAPIN, SNCA, SNRPB, SNX19, SNX3, SOBP, SOD1, SOD2, SOS1, SOX21, SPACA7, SPAST, SPATA18, SPPL2A, SPRED1, SRARP, SRC, SRCIN1, SRGAP2C, SRI, SRPK1, SRPK2, SRSF2, SRSF3, SRSF6, SSR3, SSTR3, ST3GAL2, ST8SIA1, STAT6, STC1, STRADB, STX11, STX4, SUFU, SURF1, SVIP, SYNPO, SYNPO2, SYT11, SYT15, SYT17, TADA2A, TAF1, TAF4B, TAF7, TAFA3, TAOK1, TBATA, TBC1D1, TBL1XR1, TBX21, TCAP, TCTN3, TDRD5, TEFM, TFDP2, TFIP11, TGFB1, TGFB2, TGFBR1, TGFBR2, TGFBR3, THBS1, TIFAB, TLR4, TMBIM1, TMBIM6, TMED10, TMED9, TMEM64, TMOD2, TMSB4X, TMSB4Y, TNF, TNFRSF12A, TNFRSF1A, TNFSF13, TNKS, TNP2, TPR, TRAF1, TRARG1, TRH, TRIM15, TRIM46, TRIP12, TRPC3, TRPM4, TRPV4, TSFM, TSSK1B, TTBK1, TUBG1, TUBGCP5, TULP1, TWIST1, UBASH3B, UBQLN1, UBR5, UCHL1, UCN2, UFSP2, ULBP3, UQCC2, URAD, USP12, USP25, UTP3, VAMP1, VAMP4, VAPB, VASN, VCAN, VIL1, VPS11, VPS35, VSNL1, WDR36, WDR81, WLS, WNT10B, WNT4, WNT5A, WNT9B, WRN, WRNIP1, WWOX, XBP1, YBX2, YOD1, YWHAE, ZBTB17, ZC3H12A, ZCCHC4, ZIC3, ZNF16, ZNF335, ZNF354A, ZNF451, ZNF746, ZSWIM2, ZW10
Column: bt-30-1-98-supple2.xlsx-GO_BP-Unnamed_131

Genes (947): ABCC8, ABL1, ABLIM3, ACAA1, ACACA, ACACB, ACADL, ACAP3, ACAT1, ACE, ACE2, ACKR3, ACSM2B, ACTN3, ADAM21, ADCY6, ADCY9, ADCYAP1, ADD3, ADGRG1, ADGRG3, ADGRG7, ADIPOQ, ADNP, ADORA2A, ADRA2B, ADRB1, ADRB2, AFF2, AGER, AGR3, AGTR2, AHSP, AIF1, AKT1, AKT2, ALDH3A2, ALOX12B, ALOX15B, AMBP, AMIGO1, ANAPC5, ANXA1, ANXA13, ANXA3, AP1S1, AP2B1, APBB1, APLP2, APOA1, ARHGAP39, ARHGDIA, ARHGEF5, ARID3A, ARID4A, ARID5B, ARL2, ARL6, ASF1B, ASIC3, ASS1, ATAD5, ATM, ATP10B, ATP2A1, ATP2A2, ATP5IF1, ATP5MC3, ATP5MF, ATP6V0E2, ATR, ATXN1, AURKA, B3GAT3, BAG3, BAG4, BAIAP3, BARD1, BBS2, BCL10, BCL2, BCL2L1, BCL3, BHLHA15, BIRC7, BMP2, BMP4, BMPR1A, BMPR2, BOLA2, BPNT2, BRAF, BRK1, C14orf39, C4B, C5AR2, C9orf72, CACNB4, CALM1, CALM2, CAMK1, CAPN3, CASP3, CATIP, CAV1, CCBE1, CCL13, CCL19, CCL21, CCL28, CCL3, CCL4, CCN1, CCND1, CCNF, CCNK, CCR7, CCR8, CD177, CD19, CD22, CD27, CD28, CD300A, CD58, CD6, CD80, CD81, CDC5L, CDHR5, CDK5RAP2, CDKL3, CEP290, CEP43, CERS3, CGAS, CHD5, CHEK1, CHMP2B, CHMP4A, CHN2, CHP2, CHRNB3, CHST11, CHST14, CIDEA, CKAP5, CLDN3, CLEC3B, CLEC4E, CLIP3, CLN6, CMTM1, CNEP1R1, CNOT7, CNR2, COBL, COG7, COPG2, COX6A2, COX7B2, CPA2, CPAP, CPN2, CREB3L3, CREBBP, CREBL2, CRHR1, CRKL, CRP, CRY2, CRYGS, CSK, CSNK1A1, CSNK1D, CSNK2A2, CTBP2, CTH, CTNNB1, CTNNBIP1, CTNND2, CTSB, CTSH, CTSZ, CUX2, CWC22, CXCL16, CXCR4, CYB5R2, CYFIP1, CYLC2, CYLD, CYP1A2, CYP26B1, DAB2IP, DAO, DAP3, DAPK2, DAPK3, DAXX, DAZAP1, DBH, DBN1, DCN, DCXR, DDR1, DDX6, DEFB113, DERL1, DHFR, DHTKD1, DHX36, DLG1, DLG5, DLL4, DMAP1, DMRTC2, DNAJC5, DND1, DNM2, DOCK1, DOCK11, DOT1L, DPY19L4, DRD3, DROSHA, DSCAM, DSG1, DTNBP1, DUSP10, DUSP16, DUSP22, DXO, DYRK1A, E2F3, E2F8, E4F1, EDEM2, EDN1, EDN2, EEA1, EFNA1, EGF, EGFL6, EGFR, EGR1, EGR2, EIF2AK2, EIF3E, EIF3K, EIF4A3, EIF4G1, EIF6, ELK3, ELOVL1, ELOVL6, ENG, ENO1, ENOPH1, EPHA4, EPHA7, EPHB3, EPO, EREG, ERLIN2, ERN1, ESR1, ETS1, EYA1, EYA4, EZR, FABP3, FADD, FANCC, FANCF, FAT4, FBLIM1, FBLN1, FBXL13, FBXL5, FBXW11, FBXW7, FCER1G, FCGR2B, FCRL3, FCSK, FDX1, FERMT1, FFAR2, FGA, FGD1, FGF1, FGF3, FGF6, FGF7, FGF9, FGG, FKTN, FLT3, FLT3LG, FMNL2, FMR1, FN1, FOLR2, FOXA1, FOXC2, FOXF2, FOXO3, FOXP3, FPR2, FSCN1, FXYD3, FYN, FZD2, FZD3, FZD6, G6PC1, G6PC2, GABRD, GAL3ST2, GAPDH, GATA4, GCNT1, GDF10, GHRL, GINS4, GJA1, GJB2, GLI3, GLRA3, GLRX5, GLUD1, GPAT2, GPLD1, GPR37L1, GRB2, GRHL1, GRHL2, GRK2, GRM1, GSK3A, GSN, GTPBP1, GUCY1B1, H1-0, H1-3, H3-4, H3C4, H3C7, H3C8, H4C8, HAS1, HDAC1, HDAC2, HES1, HEY2, HGS, HIF1A, HIP1R, HIPK2, HLX, HMGB4, HNRNPL, HOOK1, HOOK3, HOXA7, HOXD11, HPGD, HS3ST3A1, HS3ST3B1, HSD11B2, HSD17B11, HSF1, HSPA2, HSPA5, HSPA8, HSPB1, HSPD1, HSPE1, HTR2B, ICAM1, ICMT, ICOSLG, ID1, IFNA17, IFNA7, IFNG, IGBP1, IGFBP2, IGFBP5, IGL, IKBKG, IL10, IL11, IL12RB1, IL15, IL17RC, IL1RN, IL2, IL36B, IL36R, IL4, IL7R, IMPDH1, ING3, ING4, INPP5D, INPP5K, IRAG2, IRS2, ISG20L2, ISL1, ITGA1, ITGA2, ITGAL, ITGAV, ITM2C, ITPR3, ITSN2, IVD, IWS1, JAGN1, JAML, JARID2, KBTBD8, KCNA5, KCNC1, KCNH8, KCNJ2, KCNK4, KCNRG, KCTD13, KDM4A, KDM6A, KGD4, KIF14, KIF3A, KIF5C, KIF9, KIRREL3, KLKB1, KMO, KNDC1, KNSTRN, KPNB1, KRT19, KRT33A, KRTAP19-3, LACRT, LCE3A, LDLR, LEF1, LGI3, LGR4, LGR5, LHCGR, LHX1, LHX2, LIM2, LMNA, LMO3, LMOD1, LMOD3, LOX, LOXL3, LPCAT1, LPIN1, LPL, LRG1, LRP1, LRPPRC, LRRK2, LYL1, MAGOH, MAML1, MAP10, MAP1LC3B, MAP1LC3C, MAP2K1, MAP4K1, MAPK1, MAPK10, MAPK15, MAPK3, MAPK7, MAPRE1, MAPRE2, MASP1, MBOAT1, MBTPS2, MC1R, MCOLN3, MDM2, MED1, MEF2C, MEGF8, MESP1, METTL1, MFHAS1, MGA, MGAT2, MICAL3, MIF, MIMS2, MITF, MKX, MLYCD, MMP14, MMP17, MPIG6B, MRGPRX2, MS4A2, MSH3, MSH6, MSX1, MT-CO2, MTHFR, MTOR, MTUS1, MUC1, MUC13, MYADM, MYB, MYH8, MYH9, MYL5, MYO16, MYO5A, MYOF, MYOG, NAA60, NABP2, NAGS, NALF2, NANOS3, NAP1L3, NAPB, NBN, NCAN, NCKAP1L, NCOR2, NCS1, NDEL1, NDUFA6, NECTIN2, NEK2, NEK6, NEO1, NEU4, NEUROG3, NF1, NF2, NFATC3, NIPSNAP2, NKD2, NKX2-3, NKX6-3, NLGN2, NLGN3, NLRP1, NLRP7, NME3, NMNAT1, NMRK1, NOC2L, NODAL, NOP53, NOP58, NOS3, NOTCH1, NOTCH2, NPHP4, NPPC, NPY2R, NR0B1, NR2F2, NR3C1, NR4A3, NRN1L, NRTN, NT5C2, NTRK1, NTRK2, NTRK3, NUMA1, NUMBL, NUP155, NUP214, NUP58, NUP98, OAS2, OPRK1, OR1I1, OR1N2, OR2T6, OR5M11, OSBPL8, OSR1, OTP, OTUB1, OTUD3, OTUD5, OXSR1, P2RX2, P2RX3, P2RX7, P2RY10, PA2G4, PACSIN3, PALB2, PANX1, PARN, PARP1, PAXBP1, PBX1, PCBD2, PCDH12, PCID2, PCK1, PCSK9, PDCD10, PDGFB, PDK2, PDK4, PDPR, PDS5B, PELI1, PELI3, PENK, PF4V1, PFDN2, PFDN4, PFN2, PHB1, PHB2, PHKG1, PHLDA2, PI4KA, PIAS4, PIGH, PIGV, PIK3C3, PIK3R1, PIK3R4, PIK3R5, PINK1, PIP4K2B, PIP5KL1, PKD1, PKD1L1, PKP2, PKP3, PLA2G2D, PLA2G6, PLCB1, PLCH2, PLEK, PLK2, PLXNA3, PML, POF1B, POLR2K, POR, PPARA, PPARG, PPP1CA, PPP1R1B, PPP1R9A, PRDM1, PRDX6, PRICKLE1, PRKAA2, PRKAG2, PRKAG3, PRKAR1A, PRKCD, PRKCQ, PRKN, PRLH, PROM1, PROX1, PSMA4, PSMB1, PSMC2, PSMD1, PSMD2, PSMD3, PSMD8, PTAFR, PTCD1, PTCH1, PTEN, PTGS2, PTK2B, PTN, PTPN11, PTPRC, PTPRF, PTPRK, PTPRM, PTPRS, PUF60, PYHIN1, PYM1, RAB13, RAB21, RAB27B, RAB32, RAB5A, RAC1, RAD51C, RALB, RANGRF, RAP1GAP2, RBM24, RC3H1, REC8, REEP3, REL, REXO4, RGS17, RGS2, RHNO1, RHOA, RHOB, RHOBTB2, RHOG, RHOV, RIPK1, RIT2, RMI2, RNF112, RNF20, RNF207, RNF212, ROBO2, ROCK2, RORA, RPA2, RPL13A, RPL24, RPL29, RPS17, RPS3, RPS4X, RPS8, RRAD, RRS1, RSAD2, RTN4R, RTN4RL2, RUNX3, RYK, S100A10, S100A9, S100B, S1PR1, SALL1, SAMM50, SCG3, SDC4, SDCBP, SDR16C5, SEC62, SEMA5B, SERP1, SERPINA3, SET, SETX, SFRP1, SFRP2, SFTPA1, SH3D19, SH3GLB1, SHANK2, SHANK3, SHLD2, SIDT2, SIPA1L1, SIRT4, SKA2, SKI, SLC12A1, SLC12A4, SLC18B1, SLC24A2, SLC24A3, SLC25A33, SLC26A3, SLC29A1, SLC39A13, SLC4A11, SLC6A5, SLC7A7, SLITRK3, SMAD4, SMCR8, SNAP23, SNRPD3, SOAT2, SOCS3, SOD1, SOD3, SOSTDC1, SOX18, SOX4, SOX8, SP1, SPATA19, SPG7, SPINK1, SPIRE1, SPRY4, SRD5A1, SREBF1, SRI, SRPK2, SRSF3, SRSF4, SRSF9, SS18L2, SSB, SSTR4, STAC2, STAT1, STAT5A, STC1, STH, STK11, STOX1, STX16, STX17, SUFU, SULT1C4, SUV39H2, SWAP70, SYCE2, SYMPK, SYNGAP1, SYT13, SYT17, SYT3, TACR2, TADA2B, TAF1, TAF5, TAF9, TAFA3, TAL1, TAOK2, TARDBP, TBC1D12, TBC1D16, TBC1D20, TDRD9, TECTA, TET1, TGFB2, TGFBR1, TGFBR2, TGFBR3, TGFBRAP1, TGM2, THBS1, THBS3, TIGD5, TIMM10B, TIMM29, TIPE3, TIRAP, TLL2, TLR3, TMEM109, TMEM231, TMEM38B, TMOD4, TMSB15B, TMSB4X, TNF, TNFAIP3, TNFRSF11A, TNFSF4, TNKS, TNNC1, TOP2A, TP53, TP53I13, TPK1, TPP1, TPR, TPRG1L, TRAF1, TRAF2, TREML4, TRIM21, TRIM71, TRIM9, TRPA1, TRPC4, TRPC6, TSPO, TSSK6, TTK, TTLL11, TTLL3, TUBB2B, TWIST1, TXN2, TXNL4A, TYRO3, UBE2Q1, UPB1, UPK3A, USF3, USP47, USP50, UVRAG, VAMP2, VANGL2, VAPA, VASH2, VASP, VAV1, VNN1, WASL, WDSUB1, WFDC10B, WFDC5, WFIKKN2, WHAMM, WIPF3, WNK1, WNT3A, WT1, WTAP, XBP1, XKR4, YWHAG, YWHAQ, ZBTB20, ZBTB7A, ZC3H12A, ZDHHC2, ZFP36L1, ZMIZ1, ZNF675, ZP3
Column: bt-30-1-98-supple2.xlsx-GO_BP-Unnamed_132

Genes (934): A2M, AADAC, AANAT, AARS1, ABCD2, ABHD6, ABL1, ABLIM3, ACADVL, ACAT1, ACE, ACE2, ACKR2, ACSF3, ACSL1, ACTB, ACTN4, ADA2, ADAM20, ADAMTS16, ADAMTS18, ADAMTS7, ADCY4, ADCY6, ADGRL3, ADIPOQ, ADM, ADORA1, ADRA2C, AFF2, AGFG1, AGT, AGXT, AIFM3, AKAP8L, AKR1B10, AKT1, AKTIP, ALMS1, AMOT, ANAPC7, ANG, ANXA1, ANXA4, AP2A1, AP2B1, AP2S1, AP3D1, APBA1, APC, APOA1, APOBEC1, APOBEC3D, APOE, APOH, APP, APPL1, ARAP1, ARC, ARF6, ARFIP1, ARG2, ARHGAP33, ARHGAP40, ARHGEF15, ARHGEF4, ASH1L, ATF7IP, ATG3, ATM, ATP13A2, ATP1B1, ATP2B4, ATP5ME, ATP6V1E2, ATP6V1G3, ATRX, AUTS2, AVP, B2M, BAD, BAG2, BAG6, BAIAP2L1, BANF1, BAP1, BCAS3, BCL10, BCL2, BCL9L, BIN1, BLOC1S5, BMERB1, BMF, BMP4, BMPR2, BRCA1, BRCC3, BRIP1, BRSK1, BSCL2, C1GALT1C1, C1QA, C1QTNF4, C4BPA, CA2, CACNA2D4, CACNG1, CALM1, CALM3, CAMK2B, CAMSAP2, CASC3, CASQ1, CASR, CATSPER1, CAV1, CAV3, CBFB, CBX3, CCDC40, CCK, CCL14, CCL19, CCL2, CCL20, CCL5, CCN3, CCNB1, CCNI2, CCNYL1, CCR1, CCR2, CCR6, CCR8, CD27, CD28, CD36, CD40, CD74, CD86, CDC25C, CDC42, CDK1, CDK5RAP2, CDKL3, CELA1, CELF3, CENPM, CEP164, CERS3, CHEK2, CHFR, CHN1, CHODL, CHRNA6, CHRNA9, CHRNB4, CIDEA, CIT, CLC, CLDN22, CLIP3, CLMP, CLN3, CLTA, COBL, COL1A1, COL6A1, COPS5, COPS8, COQ5, CPLANE1, CPS1, CR1, CRH, CRHR1, CRHR2, CRIP1, CRKL, CSK, CSN2, CSNK1D, CSNK2B, CSPG4, CSPP1, CTC1, CTF1, CTNNB1, CTR9, CTSB, CTSD, CTSV, CUL3, CX3CL1, CXCL6, CYB5R1, CYB5R4, CYBA, CYCS, CYP1A1, CYP1B1, CYP26B1, CYP2E1, CYP4A11, DAB2IP, DACT1, DCHS1, DCTN1, DCUN1D3, DDR1, DDX21, DEFB114, DENND1B, DERL2, DGAT2, DIAPH1, DKC1, DKK1, DLG1, DLL1, DLL4, DMBT1, DMD, DNAJB2, DNAJC3, DNAJC30, DNM1, DNMT3A, DPYSL2, DRAXIN, DRD1, DRD2, DRP2, DSP, DTNBP1, DTX3L, DUSP1, DUSP18, DUSP19, DUSP22, DVL1, E2F1, E2F8, ECE1, ECSCR, EDN1, EDNRA, EEF1A1, EFHC1, EFNA3, EGFR, EIF4G2, EIF6, EMD, EMILIN1, EMP2, ENO2, ENOSF1, ENPP3, EPB41L4A, EPHA4, EPHA5, EPHA8, EPHB4, EPPK1, EPS8, ERBB2, ERCC4, ERFE, ERRFI1, ESR1, ESRRA, ETNK2, EXOSC7, EZH2, F11R, FA2H, FANCD2, FANCG, FAR2, FASLG, FBH1, FBXL4, FBXL5, FCER1G, FCGR2B, FCRL3, FECH, FER, FGB, FGD2, FGF10, FGF13, FGF2, FGF4, FGF8, FGR, FHIT, FIG4, FKBP1B, FKBPL, FMNL1, FN1, FOSL1, FOXA1, FOXA2, FOXC1, FOXM1, FOXP3, FSHB, FTMT, FUS, FUZ, FYN, FZD2, FZD4, FZD5, G6PD, GABRE, GALK1, GAS2, GATA1, GATA2, GBE1, GBF1, GDF2, GDI1, GEN1, GFRAL, GGNBP2, GH1, GHRL, GJA5, GJD4, GKN2, GLP1R, GLRX2, GLUL, GMFG, GNAS, GPER1, GPR183, GPR55, GPRASP3, GPSM1, GRB10, GRB2, GRHL2, GRM5, GRSF1, GSTP1, GSX2, GTPBP4, H1-10, H1-2, H1-4, H2BC26, H3-3A, H3-5, H3C12, H3C3, H4C2, H4C9, HAND1, HAS2, HAUS1, HAVCR2, HCK, HDAC1, HDAC2, HDAC4, HDAC7, HECW2, HES3, HFE, HIF1A, HMBOX1, HMGA2, HMGCL, HOOK3, HOXA3, HOXC13, HOXD13, HRAS, HS3ST2, HS3ST3A1, HSD17B1, HSD17B14, HSD17B4, HSFY2, HSP90AA1, HSP90AB1, HSPA5, HSPD1, HTR2B, HTR7, HYAL2, ICAM1, IDO1, IFNA21, IFNA8, IFNB1, IFT140, IFT54, IGF1, IGFBP7, IGLL1, IL10, IL10RA, IL15, IL17RC, IL18, IL18RAP, IL22RA2, IL23R, IL2RA, IL37, ILK, IMPDH2, IP6K2, IQGAP1, IRAK4, ITGA2B, ITGA3, ITGB1, ITGB1BP1, ITGB3, ITPR1, IZUMO1R, JMJD1C, JUN, KALRN, KANSL2, KAT6A, KCNA1, KCNB1, KCNC2, KCNG3, KCNJ11, KDM2B, KDM4D, KDM5A, KIFC3, KMT2A, KREMEN1, KRT33B, KRTAP19-4, LATS1, LCE3B, LEMD2, LEP, LEPROTL1, LGALS1, LGALS8, LGR5, LILRA5, LIMK1, LIMK2, LIPT2, LMOD2, LOC102724971, LOXL3, LPAR1, LPL, LRP1, LRP6, LRRC18, LRRC55, LRRTM2, LRSAM1, LSM11, LYN, LYPD1, MACF1, MACROH2A1, MADD, MAP2, MAP2K5, MAP3K7, MAPK1, MAPK14, MAPK3, MAPRE3, MAS1, MCM3AP, MDFIC, MDM2, MDM4, MEAF6, MECOM, MECP2, MED1, MEF2C, MESP1, METTL21C, METTL3, MGAT3, MGAT4A, MGMT, MLC1, MLLT3, MLXIPL, MMP9, MOCOS, MPC1, MPST, MRPL57, MRRF, MSTN, MSX2, MTHFD1, MTNR1A, MTOR, MTPN, MTR, MUC2, MUL1, MYC, MYH10, MYLK2, MYO10, MYOCD, MYOG, NAA60, NADK, NALCN, NAP1L4, NAPA, NBN, NCF1, NCOA6, NDC1, NDUFA7, NDUFAF3, NECTIN1, NEDD4L, NEDD9, NEK2, NETO1, NEURL1, NEUROD1, NFATC4, NFE2L2, NFKB1, NHERF1, NIN, NKX2-5, NLE1, NLGN1, NLRP2B, NME4, NNT, NOCT, NODAL, NOG, NOS1AP, NOTCH1, NOX1, NOX4, NPHP4, NPHS1, NPM1, NPNT, NPR1, NR4A3, NRBF2, NRG1, NRK, NSMAF, NSMCE2, NTRK1, NTRK2, NTSR1, NUAK2, NUB1, NUMA1, NXT2, OAS3, OC90, OGDHL, OGG1, OMA1, OPA1, OPHN1, OPRM1, OR10H4, OR10J5, OR1L4, OR1N1, OR52A1, OR5AR1, OR6C74, OTUB1, OXR1, P2RX4, PAEP, PANK4, PANX3, PAQR7, PARD3, PARK7, PARP1, PCK2, PDCD5, PDE3A, PDGFRA, PDK3, PDX1, PDZD11, PEX7, PFDN5, PFN1, PGAP1, PHB1, PHF23, PHKG2, PI4KB, PIAS1, PIGM, PIH1D2, PIK3C2A, PIM1, PIP4K2C, PKD1, PKD2, PLA2G2D, PLAC8, PLAT, PLCB1, PLCH1, PLEKHG2, PLK1, PLN, PLPPR5, PMAIP1, POFUT1, POLDIP3, POLK, POLR2L, POMGNT2, POU4F2, POU4F3, PPAT, PPIP5K2, PPP1CA, PPP1CB, PPP1R12A, PPP1R13B, PPP1R14A, PPP1R35, PPP2R2D, PPP6R3, PRAM1, PRC1, PRCP, PRDX1, PRKAB1, PRKAG2, PRKCE, PRKCI, PRKDC, PRNP, PRODH2, PROX1, PRX, PSEN1, PSMA5, PSMA8, PSMB2, PSMC2, PSMC3, PSMD2, PSMD3, PSMD4, PSMD6, PSMD9, PSMF1, PTAFR, PTEN, PTGER4, PTH, PTK2B, PTPN11, PTPN23, PTPRN, PTPRS, PUM2, PVR, PXN, PYCARD, RAB11FIP4, RAB13, RAB23, RAC1, RAC2, RAD51B, RAD54B, RAET1L, RAF1, RANGAP1, RARA, RASAL1, RBM19, RBPJ, RCC2, REG1A, RELA, RFWD3, RGCC, RGPD5, RGS4, RHOJ, RHOQ, RILPL2, RINL, RIPK2, RNASE9, RNF139, RNF151, RNF6, ROR2, RORC, RPA3, RPL26, RPL31, RPS18, RPS4Y1, RPS9, RPTOR, RYK, S100A1, S100A12, S100A8, SAXO1, SCAF8, SCIMP, SCN1B, SCRIB, SEC22A, SECISBP2L, SEMA3B, SEMA3G, SEMA5B, SEMA6A, SENP1, SERPIND1, SERPINF1, SESN1, SET, SFN, SFTPB, SH2D1B, SHC2, SHH, SIPA1L1, SIRT3, SKA3, SLC11A1, SLC12A2, SLC13A1, SLC15A5, SLC16A7, SLC22A12, SLC25A12, SLC25A25, SLC27A2, SLC2A10, SLC30A10, SLC30A8, SLC31A1, SLC35A2, SLC35D1, SLC39A1, SLC39A10, SLC44A5, SLC4A5, SLC9A7, SLITRK6, SMAD1, SMAD7, SMC5, SMURF1, SMYD2, SOX15, SOX17, SOX21, SOX9, SPART, SPI1, SPRY4, SRC, SREBF2, SRF, SRPK3, SRPX, SRSF4, SRSF5, SSH1, SSNA1, SST, SSTR5, ST3GAL4, STAP2, STAT1, STAU1, STIM2, STK11, STK24, STRA6, STX11, STX12, STX19, STX8, STYX, SULT1B1, SYK, SYN1, SYNE2, SYNPO2L, SYTL4, TAC1, TACR1, TAF10, TAF11, TAF6, TARBP1, TBK1, TBL1X, TBXA2R, TBXT, TCF7L2, TCP1, TDRD6, TDRP, TEAD2, TEK, TESC, TFAP2A, TGFB1I1, TGFB2, TGFBR3, THADA, THBS1, TIMM13, TLR3, TLR9, TMBIM6, TMEM131L, TMEM38B, TMF1, TMOD3, TMOD4, TMSB10, TNC, TNFRSF11A, TNFRSF21, TNFRSF4, TNNI1, TNPO1, TOMM20, TP53, TPD52L1, TPP1, TPT1, TRAF2, TRAF3, TRAM1, TRAP1, TREM2, TRH, TRIM21, TRIM27, TRIM28, TRIP11, TRPM7, TRPM8, TRPV4, TSLP, TTK, TTL, TTLL5, TTN, TUFT1, TWF1, TWIST1, TWSG1, TYRO3, U2SURP, UBA52, UBAC2, UBE2E2, UBE2QL1, UBE2V2, UBR5, ULBP2, UNC13A, USH1G, USP28, UTP23, VAC14, VAMP7, VANGL2, VAV2, VCP, VEGFA, VPS37A, VTA1, WBP11, WDR18, WFDC12, WNK1, WNK2, WNT1, WNT3A, WRAP73, WTAP, WWC1, WWC3, WWTR1, XRCC1, YOD1, ZBTB48, ZC3H11A, ZDHHC3, ZFPM2, ZMPSTE24, ZMYND11, ZNF236, ZNF268, ZNF540, ZNF830, ZP4, ZWINT
Column: bt-30-1-98-supple2.xlsx-GO_BP-Unnamed_133

Paper: PMC8724844 (part 58 of 138)
